Paper: PMC5159445
Gene lists read by software from the paper's tables and supplementary files (Rummagene). Names were converted to human gene symbols, whatever the organism studied; row order is not kept.

Column: cgt201671a.nxml--Gene
Caption: at least one of the resistant cell lines relative to their sensitive parental controls (**Table 2**)  Genes implicated in cisplatin resistance and significantly differentially expressed in at least one pair of sensitive/resistant pancreatic cancer cell linesABCC2ATP7ABCL2A1BIRC3CCND1CD44CFLARCHEK2CLUERCC1GCLCGCLMGSTT2HIST1H1ALRRFIP1MT2AMVPNQO1POLBSLC31A2
Genes (20): GCLM MT2A SLC31A2 BCL2A1 GCLC CHEK2 CD44 POLB LRRFIP1 BIRC3 GSTT2 CFLAR ATP7A ABCC2 CCND1 H1-1 ERCC1 NQO1 MVP CLU
